Source: Rummagene, which extracts columns of genes from supplementary tables. Genes are given as human symbols even where the study used another organism, and not in the table's order.

Genes (5): CLEC16A IL33 RORA SERPINB7 SMAD3
Column: 41598_2023_37580_MOESM1_ESM.pdf-1-Near_known_1
Caption: (we comment on the computational requirements for the results in this paper in the **Supplementary Information**)  Supplementary Information

Genes (5): IL6R MIA3 PCSK9 VAMP5 ZEB2
Column: 41598_2023_37580_MOESM1_ESM.pdf-6-Unnamed_0
Caption: (we comment on the computational requirements for the results in this paper in the **Supplementary Information**)  Supplementary Information

Paper: PMC10356957
